Source: Rummagene, which extracts columns of genes from supplementary tables. Genes are given as human symbols even where the study used another organism, and not in the table's order.

Genes (12): CXCL8, EIF2AK2, IFNB1, IFNL2, IL21, JAK2, MX1, RIGI, SCGB1A1, STAT1, STAT4, VDR
Column: v1.xml-Table_2-Gene

Genes (6): EIF2AK2, JAK2, MX1, RIGI, STAT4, VDR
Column: v1.xml-Table_3-Unnamed_0

Paper: PMC4715666
